Paper: PMC4312752
Gene lists read by software from the paper's tables and supplementary files (Rummagene). Names were converted to human gene symbols, whatever the organism studied; row order is not kept.

Column: v1.xml-Table_3-Gene_Name
Genes (8): DNAJC10, P4HB, PDIA3, PDIA4, PDIA6, TMX3, TXNDC12, TXNDC5
